Paper: PMC10625715
Source: Rummagene, which extracts columns of genes from supplementary tables. Genes are given as human symbols even where the study used another organism, and not in the table's order.

Column: NIHMS1932016-supplement-SI.pdf-6-mRNA
Genes (18): CAND1, ACTB, OGT, GRWD1, EIF2A, JUNB, HDAC2, ZBED5, CIAO1, MYC, ILF3, MRPL36, HOXB7, SLC7A5, TPX2, PPIB, H2AX, CLCN3

Column: NIHMS1932016-supplement-SI.pdf-7-mRNA
Genes (17): PPIB, MYC, TPX2, OGT, EIF2A, HOXB7, GRWD1, ZBED5, ACTB, SLC7A5, HDAC2, H2AX, CLCN3, CIAO1, JUNB, CAND1, ILF3
